Source: Rummagene, which extracts columns of genes from supplementary tables. Genes are given as human symbols even where the study used another organism, and not in the table's order.

Genes (20): IFNG PYGB MMP1 PRKAB2 PYGL PRKAA1 IL1B GBE1 CXCL8 PRKAB1 GYS1 MMP9 PYGM MMP13 CCL2 GYS2 HIF1A IL6 PRKAA2 MMP3
Column: table_2.docx-0-Gene
Caption: Click here for additional data file

Paper: PMC6072843
